Source: Rummagene, which extracts columns of genes from supplementary tables. Genes are given as human symbols even where the study used another organism, and not in the table's order.

Genes (1295): AARS2 ABCB7 ABCG4 ABHD11 ABHD17C ABHD6 ABI2 ACADS ACOT9 ACOX3 ACSF2 ACTR5 ACVR2B ADAMTSL5 ADAP2 ADAR ADAT2 ADGRE5 ADGRG5 ADORA2A AFAP1L1 AFG3L2 AFMID AGAP2 AGAP4 AGFG2 AGO1 AGPAT4 AHNAK AK3 AKAP11 AKIP1 AKR1C2 AKR1C3 AKR1E2 AKTIP ALDH1B1 ALDH5A1 ALKBH2 ALKBH7 AMD1 AMN1 AMOT AMPD3 ANAPC13 ANAPC7 ANKMY1 ANKRD13B ANKRD27 ANKRD33B ANKRD9 ANKZF1 ANTXR2 ANXA7 AP1AR AP1S1 AP3M2 AP4M1 APLP1 APOD ARAF ARAP1 ARF5 ARFGAP3 ARHGAP11B ARHGAP22 ARHGAP35 ARHGAP39 ARHGAP40 ARHGAP8 ARHGEF10L ARHGEF3 ARID5A ARL1 ARL17A ARL4C ARMC10 ARNT ARRDC1 ART5 ASB13 ASGR1 ASIC3 ASL ASPHD1 ASPNAT ASPSCR1 ATAT1 ATF6 ATF7IP ATL2 ATP2A3 ATP5F1C ATRN AVPI1 AZIN2 B3GALT6 B3GLCT B3GNT3 B4GALNT4 B4GALT3 BCAR3 BCAS3 BCAT2 BCKDHA BCKDK BCL3 BDNF BICRAL BIK BIRC3 BLOC1S4 BLOC1S5 BMI1 BMP1 BNIP1 BNIP3L BORCS5 BRD3 C1QL4 C1QTNF12 C1QTNF6 C3 CALHM2 CALHM3 CALM2 CAMKK2 CAMTA2 CAPG CAPN5 CARMIL1 CAT CATSPERQ CAV2 CAVIN3 CBLB CBLC CBR4 CBX2 CBX7 CCDC125 CCDC149 CCDC50 CCDC51 CCDC61 CCDC68 CCDC71 CCDC88C CCDC92 CCM2L CCND1 CD276 CD33 CD58 CD82 CD83 CD99 CDC42EP2 CDH1 CDK14 CDK16 CDK20 CDK2AP2 CDK5R2 CDK5RAP3 CDK9 CDKL1 CDKN1C CDR2 CDS1 CECR2 CELSR2 CEP250 CEP68 CETN3 CFAP74 CFD CGB7 CGN CHCHD5 CHMP4A CHPT1 CHRNB4 CHST11 CHST7 CIAO1 CIAO3 CILP2 CIMAP1B CIMIP2B CISH CLDN23 CLDN4 CLDN7 CLIP2 CLNS1A CLSTN3 CLTCL1 CMTM4 CMTM7 CNDP2 CNOT7 CNTN1 COA7 COBL COG5 COG6 COG8 COL6A2 COL9A3 COPG1 COQ8A CORO1C CORO6 COX11 COX19 COX5A COX7B COX8A CPPED1 CPQ CPT1A CRAT CREG1 CRELD1 CRLF1 CRYL1 CSAD CSAG3 CSF2RA CSPG5 CTDSP2 CTHRC1 CTSB CTSC CTSV CUEDC1 CUL4A CUL7 CUTC CXCL2 CXXC5 CYB561 CYB5R3 CYP2J2 CYP2S1 CYP4F22 DAG1 DALRD3 DCUN1D4 DDAH2 DDHD2 DDR1 DDX17 DDX50 DDX59 DEGS2 DENND10 DENND11 DENND4B DENND6B DEPDC7 DGAT1 DGKA DGKE DGKQ DHDDS DHX40 DIRAS1 DIS3L DLGAP4 DMPK DNAJC14 DNAJC22 DNAJC4 DNASE1L1 DNASE2 DOCK5 DOCK6 DPH7 DPY19L1 DPY19L3 DPY19L4 DSE DTD1 DTNB DUS2 DUSP12 DUSP23 DVL1 DYNC2I1 DYNC2LI1 ECHDC2 ECI2 EDA EDEM2 EFNA1 EHD1 EIF3M EIF4E3 ELF3 ELK3 ELMOD1 ELOVL1 ELP1 ELP2 ELP3 EML2 EML3 EML6 ENDOD1 ENDOV ENO3 ENTPD5 EPAS1 EPB41L1 EPHA1 EPN2 EPS8L1 EPS8L2 ERBB3 ERCC1 ERFE ERLEC1 ERO1B ESF1 ESRP2 ESRRA EVI5L EXD3 EXOC3 EXTL3 FAAP100 FAAP20 FAHD2B FAM110A FAM114A1 FAM120C FAM168A FAM171A1 FAM234A FAM3C FAM50B FAM76A FAM78A FANCF FASTKD3 FASTKD4 FBXL2 FBXL6 FBXL8 FBXO17 FBXO31 FBXO36 FBXO4 FBXW4 FCHSD1 FCHSD2 FES FEZ2 FGF8 FGFR3 FIG4 FITM2 FJX1 FKBP14 FKBP1B FKBP5 FKBP8 FLOT2 FLYWCH1 FN3K FNDC4 FNTA FOXK1 FOXN3 FOXO1 FOXRED1 FRAT2 FXN FZD2 FZD5 GALM GALNS GALNT10 GALNT11 GALNT14 GALNT3 GALNT5 GALNT6 GAREM2 GCA GCNT3 GDPGP1 GFI1 GGA2 GID4 GIGYF1 GJB5 GK5 GLCE GLI4 GLO1 GLOD4 GLT8D1 GM2A GMPPA GMPPB GMPS GNAI1 GNAZ GNG5 GNPDA1 GNPTAB GOLIM4 GOLT1A GORASP2 GPLD1 GPR137B GPR143 GPR153 GPRC5B GPSM1 GRAMD1A GRAMD1C GRAMD2A GRB7 GRID2IP GRK4 GRK5 GSDMB GSDME GSE1 GSN GTF2F2 GTF2H2C_2 GTF2H4 GTF2IRD1 GTPBP1 GTPBP2 GTPBP3 GTPBP4 GTSF1 GUCA1B GYG1 H4C12 H6PD HAGH HAP1 HAUS5 HBE1 HDAC10 HDAC5 HEATR5B HES1 HES2 HGSNAT HIBADH HID1 HILPDA HK1 HKDC1 HLA-B HLA-F HMBOX1 HNRNPH3 HOXA11 HOXA4 HOXD8 HPCAL1 HPS3 HPSE HS1BP3 HS2ST1 HSD17B14 HSP90B1 HYAL2 HYI HYOU1 IARS2 IBTK ICMT ID1 ID2 IER3 IFNAR2 IFNGR1 IFNGR2 IGBP1 IGF2 IGSF3 IGSF9B IL12A IL15 IL17RD IL17RE IL27RA ILDR1 ING4 INKA1 INPP4A INPP5F INPPL1 INSIG2 INSL3 INSR INTS1 INTS11 IQSEC1 IRF2 IRF5 IRS1 IRX3 ISG20 ITFG2 ITGB1BP1 ITPKA ITPRIPL2 JCAD JRK JUP KALRN KANK2 KANK3 KBTBD3 KCNC4 KCNG1 KCNK6 KCNK9 KCTD18 KDELR2 KIAA1671 KIF12 KIF13B KIF2A KIF3A KIFC3 KLC4 KLF11 KLF16 KLF3 KLF9 KLHDC2 KLHDC4 KLHL17 KLHL23 KLHL29 KLHL36 KLHL5 KLHL8 KLK10 KMT5C KNDC1 KREMEN1 KYAT3 L1CAM L2HGDH LAMA5 LANCL1 LARP1B LARP6 LDAF1 LDHD LENG8 LEO1 LGALS3 LGALSL LHB LHX5 LIMD2 LIMK1 LIMS2 LIN7A LLGL2 LMAN2 LMBR1L LMBRD1 LMCD1 LMTK1 LMTK3 LNX1 LONP1 LONRF1 LOXL4 LPAR2 LPIN2 LRFN1 LRRC1 LRRC20 LRRC24 LRRC3 LRRC57 LRRC75B LSM2 LTBP3 LTK LTV1 LYPD6B LYRM9 LYSMD2 LYST LZTS2 LZTS3 MADD MAFA MANF MAP2K5 MAP3K21 MAP4K1 MAPK3 MAPK8IP3 MAPK9 MAPT MAST1 MAST3 MBOAT2 MCAT MCEE MCRIP1 MCTP2 MEAK7 MED11 MED14 MEGF8 MEIS3 MELTF METTL25B MFSD2A MGA MGAT4A MGLL MICAL1 MICALL2 MID1IP1 MIEN1 MIF4GD MILR1 MLEC MLF1 MLX MLXIPL MMS19 MNT MNX1 MOB3C MOCS1 MPC1 MPP3 MRAS MRGBP MRM1 MRPL17 MRPL34 MRPS18B MRPS2 MRPS26 MRPS28 MST1 MST1R MTA3 MTPAP MTUS1 MUC3A MUTYH MVB12A MXRA7 MYCBP2 MYDGF MYEOV MYO1B MYO1C MZT2A NAB2 NADK2 NAGA NAGS NAPB NAPG NAT9 NAV1 NBPF20 NBPF8 NBPF9 NCAPH2 NDRG1 NDUFA13 NDUFS8 NECAB3 NEIL1 NFKB2 NHLRC2 NIBAN2 NICN1 NINJ1 NINL NIPSNAP3A NISCH NIT1 NKD2 NKX2-8 NLRC5 NLRP1 NLRX1 NMT2 NOL3 NOL4L NOL9 NOMO2 NOMO3 NOP2 NOP9 NOTCH2 NOTCH3 NPIPA5 NPNT NPTXR NR1D1 NR2C1 NR2C2AP NRSN2 NT5C NTN4 NTPCR NUCB2 NUDT21 NUDT3 NUDT6 NUDT7 NUS1 OLFM2 ORAI3 OSBPL10 OSGEPL1 OTULINL OTX1 OXSR1 P2RX4 P3H1 P3H4 P4HA3 P4HTM PABIR3 PACC1 PAIP2B PALM PAN3 PAOX PAQR4 PAQR8 PARD6G PARS2 PAX9 PCBP4 PCED1A PCED1B PCGF2 PCIF1 PCNX2 PCOLCE PCYOX1L PDCD4 PDCL3 PDE4A PDGFB PDHA1 PDHB PDIA3 PDLIM1 PDLIM7 PDP2 PDPR PDXK PER1 PERP PEX11G PEX19 PEX5 PGAP3 PGM2 PGM3 PGRMC2 PHF20 PHF21A PHF7 PHLDA1 PHOSPHO1 PHYKPL PIAS2 PIAS3 PIDD1 PIGU PIGV PIK3CD PIK3R1 PINK1 PIP4K2A PIP4K2B PIP4P2 PIP5KL1 PKD1 PKIB PKP2 PLA2G7 PLBD2 PLCD1 PLD1 PLD2 PLD3 PLD6 PLEC PLEK2 PLEKHA4 PLEKHA5 PLEKHA7 PLEKHF1 PLEKHG3 PLEKHH3 PLEKHN1 PLIN3 PLTP PLXNA1 PLXNA3 PMM1 PMM2 PNMA1 PNPLA2 POGK POLI POLL POLM POLR1C POLR1G POLR3E POLR3H POMGNT2 POPDC1 PORCN PPARA PPFIBP2 PPIB PPL PPM1F PPM1H PPM1M PPP1R26 PPP1R35 PPP1R9B PPP2R2C PPP2R5B PPP4R4 PPP6R2 PPRC1 PRAF2 PRELID3B PRKAR2B PRKCH PRKRA PROCR PROSER2 PRPH PRPSAP2 PRR12 PRRT4 PRRX2 PRSS12 PRSS16 PRSS23 PRSS3 PRXL2C PSD3 PSD4 PSEN2 PSMG4 PTK6 PTP4A2 PTPN18 PTPN23 PTPN3 PTPN4 PTPRJ PTPRM PWP1 PYCR2 R3HDM4 RAB11FIP4 RAB17 RAB20 RAB25 RAB31 RAB37 RAB3IL1 RAB40B RAB6B RABAC1 RABL2A RAC2 RAD9A RALGPS1 RALGPS2 RAP1GDS1 RAPGEF5 RARA RASA4 RASA4B RASAL1 RASGEF1A RASIP1 RASSF3 RBCK1 RBM20 RBM24 RCL1 REC8 RFNG RFT1 RFX2 RFX5 RGCC RGL2 RGL3 RGMA RGS10 RGS17 RHOB RHOF RHOT1 RHOT2 RHOU RIN1 RINL RMDN1 RNASET2 RNF114 RNF122 RNF126 RNF128 RNF152 RNF2 RNF207 RNF213 RNF215 RNF220 RNF26 RNH1 RNPEPL1 RNPS1 RPL24 RPL26 RPL35 RPL36A RPL7L1 RPN1 RPP25 RPS10 RPS25 RPUSD3 RRAGD RRAS RRP1 RRP1B RRP7A RRS1 RSAD1 RTBDN RTN2 RWDD2A RXRA S100A13 S100A16 S1PR5 SAMD4A SAXO4 SBK1 SCAMP1 SCN1B SCO2 SCRN1 SCRN2 SDC1 SDC3 SDF2L1 SDHAF4 SDHB SDR16C5 SEC22C SEC61A2 SEMA4G SERINC2 SERPINB1 SERPINB6 SESTD1 SFR1 SGCB SH2D3A SH2D5 SH3BGRL SH3BGRL2 SH3BP2 SH3YL1 SHISA4 SHLD2 SIM2 SIN3A SIPA1L3 SIRT2 SIRT3 SKAP2 SLC11A2 SLC15A4 SLC16A1 SLC16A10 SLC17A5 SLC1A1 SLC22A17 SLC25A23 SLC25A30 SLC25A35 SLC25A4 SLC25A42 SLC25A43 SLC26A11 SLC27A6 SLC29A3 SLC2A11 SLC35A1 SLC35E2B SLC35E3 SLC35F6 SLC35H1 SLC36A4 SLC40A1 SLC41A3 SLC45A3 SLC46A1 SLC4A3 SLC52A3 SLC67A1 SLC6A6 SLC75A1 SLC9A7 SMAD7 SMARCC2 SMDT1 SMIM1 SMKR1 SMYD4 SNAI3 SNAPC3 SNCA SNPH SNX18 SNX2 SNX27 SNX30 SNX8 SOX12 SPATA7 SPEG SPG11 SPINK2 SPOCD1 SPPL2B SPRY2 SPRYD3 SPTBN4 SQLE SRI SRPK2 SRPRB SSR1 SSR4 ST3GAL1 ST3GAL2 ST3GAL4 ST6GALNAC4 ST6GALNAC6 STARD10 STAU2 STEAP1 STK26 STOM STX7 STXBP1 SUDS3 SULT1A1 SULT1A3 SULT1A4 SULT4A1 SUN2 SYBU SYNGR1 SYNGR2 SYNGR3 SYT17 SYTL4 SYVN1 SZT2 TAB1 TAF6 TAF8 TARBP1 TARS2 TBC1D1 TBC1D16 TBC1D30 TBC1D4 TBKBP1 TBL1XR1 TBL2 TC2N TCAIM TCF7 TDRD3 TEAD4 TECPR1 TEF TFAP2A TFB1M TFCP2L1 TFDP2 TGFBR1 TGFBR3 TGFBR3L TGIF1 TGIF2 THAP8 THEMIS2 TIGD3 TIGD5 TIMM17B TINCR TK2 TLCD4 TLE1 TM9SF1 TMC6 TMC8 TMCO4 TMED3 TMEM120A TMEM120B TMEM131L TMEM134 TMEM139 TMEM144 TMEM150A TMEM150C TMEM164 TMEM175 TMEM186 TMEM192 TMEM219 TMEM243 TMEM254 TMEM255B TMEM38A TMEM42 TMEM44 TMEM50B TMEM60 TMEM61 TMEM63B TMEM64 TMEM65 TMEM74B TMEM9 TMEM92 TMLHE TMOD2 TMSB4X TNS2 TOMM20 TOX2 TP53I11 TPP1 TPPP TPRG1 TRABD TRAK1 TRERF1 TRIM38 TRIM6 TRIM72 TRIP10 TRIQK TRNP1 TSKS TSKU TSLIG3C TSPAN1 TSPAN15 TSPAN31 TST TTC39A TTC5 TTC7A TTC8 TTLL1 TUBG2 TUBGCP4 TUBGCP5 TUBGCP6 TWF2 TXLNG TXNDC11 TYSND1 TZMP1 UBA3 UBAC2 UBE2Q1 UBE2Q2 UBIAD1 UBL4A UBQLN4 UFSP1 UGP2 ULK2 UNC13B UQCC5 USH1C USP2 USP21 USP25 USP28 USP4 USP46 USP54 UTP25 UXS1 VANGL1 VARS2 VEZF1 VPS28 VPS33B VPS53 VPS8 VPS9D1 VWA5B2 WDFY1 WDFY2 WDR11 WDR13 WDR27 WDR59 WDR89 WDSUB1 WDTC1 WIPF3 WIPI1 WNK2 WRAP73 WSB2 XKR8 YBX3 YDJC YIPF2 YPEL1 ZBTB14 ZBTB18 ZBTB4 ZBTB42 ZBTB47 ZBTB9 ZCCHC24 ZDHHC11B ZDHHC4 ZDHHC9 ZFAND2B ZFAND6 ZFP36L2 ZFP64 ZFP90 ZFPM1 ZFYVE19 ZFYVE28 ZIC2 ZIC5 ZNF106 ZNF221 ZNF320 ZNF33A ZNF485 ZNF581 ZNF584 ZNF587 ZNF639 ZNF692 ZNF696 ZNF704 ZNF749 ZNF775 ZNF827 ZNF846 ZNRF1 ZSCAN2
Column: 41598_2018_34855_MOESM2_ESM.xlsx-Gene_profile_5-gene
Caption: together based on similarity to form clusters of significant profiles. Of the 50 profiles, **1**  Table 1

Genes (895): AAMDC AAMP AATF ABCF1 ABHD15 ABHD17A ABHD8 ACAA1 ACBD5 ACD ACER3 ACHE ACSF3 ACTR10 ADCK2 ADPRM AIFM1 AKAP13 AKAP8L AKR1C1 ALDH2 ALG12 AMDHD1 ANG ANKRD39 ANO10 AOC2 AP2S1 APBA3 APEX2 ARF3 ARF4 ARHGAP1 ARHGAP12 ARHGEF40 ARID5B ARIH1 ARL17B ARL4D ARL5A ARL6IP5 ARMCX6 ARPC1B ARPC3 ARRDC2 ARVCF ASNSD1 ASTE1 ATF7IP2 ATG13 ATG2A ATP13A2 ATP1B3 ATP23 ATP6AP1 ATP6V1E1 ATRIP ATXN3 AVL9 AXIN2 B3GNT9 B4GALT1 B4GALT4 B4GAT1 BAMBI BBS9 BBX BCL7C BET1L BICD2 BLVRB BMPR2 BMS1 BOLA1 BRD3OS BRD7 BTBD1 BTBD3 BTG3 C2CD2L C2CD4C CA13 CA8 CABP1 CACNB1 CACTIN CALCOCO1 CALM1 CAPN10 CAPN12 CAPN15 CAPNS1 CASKIN1 CCDC107 CCDC12 CCDC137 CCDC43 CCDC6 CCL26 CCM2 CCNDBP1 CCNE1 CCNO CCZ1B CD163L1 CD59 CD81 CDC34 CDC42BPG CDIP1 CDIPT CDR2L CENPB CEP112 CEP170B CFL2 CHERP CHMP4B CINP CKLF-CMTM1 CLCC1 CLCN2 CLDN22 CLEC16A CLPP CLSTN1 CMAS CMTR1 CNOT11 CNOT12 CNPPD1 COA5 COG1 COG4 COPE COPS7B COQ10A COQ6 CORO7 COX15 COX4I1 COX6A1 COX6B1 COX7A2 CPSF4 CRB3 CRBN CREBL2 CRIPT CST3 CSTB CT45A1 CT45A3 CTRL CTSA CTSL CTSZ CTTN CTU1 CXCL16 CXXC1 CYB5D1 CYFIP2 CYSRT1 CYSTM1 DACT3 DCAF13 DCTN3 DCUN1D5 DDRGK1 DECR1 DEPDC5 DERL2 DEXI DGUOK DHRS1 DHRS13 DHRS7 DHX57 DICER1 DIPK1A DNAAF2 DNAJB11 DNAJC1 DNAJC17 DNAJC30 DNASE1 DNM1L DNMT3A DOK1 DOK4 DOLK DRC10 DSTN DTNBP1 DUSP18 DYM DYNLT2B DYNLT3 DYRK2 E4F1 EAF2 ECHDC1 EEF1AKMT1 EEF1AKMT3 EEPD1 EFHD2 EFNA3 EHHADH EIF2AK1 EIF2B2 EIF3G EIF3I EIF4E2 EIF4G1 ELMO2 EMC2 EMC4 EMC6 EMP3 ENGASE ENPP5 EPOR EPPK1 EPS15L1 ERGIC3 ERMARD ESCO1 ETAA1 ETFA EVI5 EXOC7 EXOSC4 F8A1 F8A3 FAM131A FAM171B FAM185A FAM219B FAM220A FAM3A FAM89A FASTKD2 FAXC FBH1 FBXL15 FBXL4 FBXO25 FBXO44 FHIP1B FHIP2B FHL3 FHOD1 FKBPL FLII FLNB FN3KRP FOXA3 FOXO4 FPGT FRS3 FSTL3 FUCA1 FUNDC2 FURIN FXYD5 FZD7 GABARAPL2 GAR1 GAREM1 GAS2L1 GATC GBA2 GCH1 GDI1 GDPD5 GEMIN6 GEMIN7 GEMIN8 GINM1 GIT2 GMIP GMPR2 GNAQ GNB2 GNL1 GNS GOLGA4 GORASP1 GOSR2 GPR107 GPR108 GPR155 GPR161 GPRIN1 GRIN2D GRK3 GSTO1 GUK1 GZMM H2BC15 H3C6 HAPLN3 HARS2 HDAC11 HDAC3 HDGFL2 HDHD3 HECA HECTD3 HECTD4 HECW1 HELQ HEXIM1 HINT3 HIP1R HM13 HMCES HMGCL HMOX2 HNF1B HNRNPUL2 HOMER3 HOMEZ HOXA1 HOXA10 HOXB8 HSBP1L1 HSCB HSDL1 HTATSF1 HTRA2 IDH3B IDS IER2 IFNAR1 IFT20 IFT27 IKBKB IL17D IL18BP INCA1 INO80B INTS10 INTS5 IRF2BP1 ISCA2 ITFG1 JADE2 JAZF1 JMY KATNA1 KCNS3 KCTD13 KDF1 KGD4 KHDC1L KIAA0930 KIAA2013 KIF13A KIFAP3 KIZ KLC3 KLHDC3 KLHL27 KLHL7 KPNA6 L3HYPDH LACTB LAMP2 LENG1 LEPROTL1 LIN37 LPGAT1 LRRC14 LSM10 LYPD3 LYPLA2 LZIC LZTR1 MAF1 MAGIX MAMSTR MAN1A2 MAN2B2 MANBAL MANEAL MAP1S MAP3K10 MAP6D1 MAPKAPK5 MAPRE3 MARK4 MAST2 MAT2B MAVS MDH1 MECP2 MED19 MED22 MED25 MED7 METTL22 METTL25 MFF MFGE8 MFSD6 MGST3 MIA3 MIEF1 MITD1 MLLT1 MLXIP MMAA MMP24OS MOB1B MOB2 MOCS3 MOGS MON1A MPP1 MPPE1 MPRIP MPV17L2 MRPL10 MRPL20 MRPL27 MRPL30 MRPL38 MRPL46 MRPL9 MRPS14 MRPS30 MRPS9 MSRB3 MTFR1L MTHFSD MUS81 MVP MYO1E NACC2 NADSYN1 NAE1 NANOS3 NANS NAPA NARF NATD1 NBDY NCOA1 NCOA6 NDOR1 NDST2 NDUFA11 NDUFA8 NDUFAB1 NDUFAF7 NDUFB11 NDUFB5 NDUFC2 NDUFV2 NECTIN2 NELFE NEU1 NEURL4 NFATC1 NFKBIA NFS1 NIN NIPA1 NKX6-1 NME6 NOP10 NPIPA1 NPIPA7 NPIPA8 NR1I3 NR2F6 NRTN NSF NUB1 NUDT18 NUDT2 NUDT5 OPN3 OR2A4 OR2A7 ORAI1 ORMDL3 OS9 OST4 OSTF1 OSTM1 OXSM PAGR1 PAM PANK2 PANX1 PANX2 PAQR7 PARK7 PAXBP1 PBDC1 PBX3 PBXIP1 PCGF3 PCTP PCYOX1 PDE4DIP PDZD11 PEDS1 PEX10 PEX14 PEX16 PEX3 PEX6 PFDN5 PGAP4 PGM2L1 PHF1 PHKG2 PIAS1 PIEZO1 PIGF PIGZ PITPNM2 PLA2G12A PLCXD1 PLEKHB2 PLIN2 PLK3 PLOD2 PLPP1 PLPP5 PMS2 PNISR POFUT2 POLG POLR1D POLR1H POLR2J2 POLR3A POLR3D POMT1 POP7 POPDC3 POR PPCDC PPIC PPM1K PPP1R13L PPP1R7 PPP2R5C PRADC1 PRDX6 PREB PRICKLE3 PRKACA PRMT2 PRORP PRRC2A PRSS22 PRSS8 PSMD9 PTOV1 PTPN6 PURA PWWP2B PYM1 RAB27A RAB2A RAB40C RAB4B RAB5B RAB9A RAET1E RAP2B RASSF7 RASSF8 RBBP7 RBM15B RBM28 RBM47 RBM6 RBX1 RDH14 RDH5 RECQL5 REEP5 REPS2 RETSAT REV3L REXO4 RFLNB RGP1 RGS12 RGS14 RHBDD2 RHBDF1 RHEBL1 RHOV RILPL2 RIMKLA RITA1 RNASEK RNF113A RNF121 RNF135 RNF169 RNF170 RNF181 RNF217 RNF223 RNMT RNPEP RPAIN RPAP1 RPL27A RPL37 RPP25L RPP38 RPS13 RPS20 RPS21 RPS26 RPS27 RPUSD1 RPUSD2 RRAGA RTKN RUFY2 RUNDC1 S100A10 S100A11 S1PR2 SAC3D1 SAP18 SAXO2 SBF1 SCAMP4 SCAND1 SCFD1 SCO1 SCOC SCP2 SCRN3 SCYL1 SDF4 SEC11C SEC13 SEC22B SEC31A SEC61G SELENOM SEMA4F SERPINB5 SGSH SH2B2 SH3BGRL3 SHB SHISA5 SHOX2 SHTN1 SIDT2 SIRT1 SIRT4 SIRT6 SIRT7 SKP1 SLC12A4 SLC12A6 SLC12A9 SLC16A3 SLC25A1 SLC25A20 SLC25A28 SLC25A33 SLC2A8 SLC30A3 SLC30A4 SLC35B1 SLC35C1 SLC35D2 SLC38A12 SLC38A6 SLC39A13 SLC44A3 SLC48A1 SLC66A1 SLC6A8 SLC7A6 SLC7A6OS SLC7A8 SLCO1B3 SMG7 SMIM12 SMIM14 SMIM20 SNAP29 SNAP47 SNRNP35 SNRPA1 SNX29 SNX7 SOWAHC SPATA2L SPECC1 SPHK1 SPINT1 SPINT2 SPRYD4 SRGAP2 SRRM3 SS18 SSNA1 SSR3 ST14 STARD3 STAT1 STEAP2 STK11 STPG1 STXBP3 SUPT4H1 SURF6 SWI5 SYCP2L SYNC TACO1 TANGO6 TAP1 TAPBP TBC1D10A TBC1D13 TCEANC2 TCP11L1 TEC TFIP11 TGFBRAP1 THAP6 THAP7 THOC1 THTPA THUMPD2 TIGD2 TIGD6 TIMM10B TIMMDC1 TIMP1 TINAGL1 TINF2 TIPIN TIPRL TM2D3 TMCC2 TMED9 TMEM11 TMEM121 TMEM14B TMEM151A TMEM161A TMEM177 TMEM184A TMEM200B TMEM203 TMEM214 TMEM216 TMEM234 TMEM248 TMEM25 TMEM263 TMEM35B TMEM50A TMEM59 TMEM62 TMEM86B TMUB1 TNIP1 TNK2 TNRC6B TOMM7 TOP2B TP53I13 TPMT TPP2 TPRA1 TPRG1L TRADD TRAF3IP2 TRAPPC12 TRAPPC4 TREH TRIM13 TRIM14 TRIM3 TRIM35 TRIM44 TRIM47 TRIM56 TRIP4 TRMT13 TRMT2A TRMT61B TSEN34 TSLIG3A TSPAN17 TSPAN3 TSPAN33 TTC9 TTC9C TTLL7 TTPAL TUT1 TXN TYK2 UAP1L1 UBE2F UBE2G2 UBE2V2 UBL7 UBXN6 UEVLD UMPS UNC119 UNC45A USP19 USP20 USP27X UST VAMP1 VKORC1L1 VMA22 VPS13D VPS25 VPS37D WASHC1 WASHC3 WDR24 WDR45 WDR48 WDR83OS XRRA1 XYLT2 YBEY YPEL2 YWHAH YY1AP1 ZBTB17 ZBTB45 ZBTB48 ZCRB1 ZDHHC11 ZDHHC3 ZER1 ZFP41 ZGPAT ZMYM2 ZMYND19 ZNF143 ZNF165 ZNF18 ZNF205 ZNF277 ZNF286A ZNF296 ZNF324B ZNF385A ZNF397 ZNF503 ZNF513 ZNF524 ZNF526 ZNF555 ZNF564 ZNF576 ZNF586 ZNF598 ZNF607 ZNF641 ZNF652 ZNF672 ZNF687 ZNF706 ZNF780A ZNF787 ZNF805 ZNF816 ZNF84 ZNF865 ZNF875 ZNHIT1 ZNHIT2 ZNHIT3 ZSWIM8 ZYG11B
Column: 41598_2018_34855_MOESM2_ESM.xlsx-Gene_Profile_3-gene
Caption: together based on similarity to form clusters of significant profiles. Of the 50 profiles, **1**  Table 1

Genes (528): ABCB6 ABCC10 ABHD14A ABTB1 ACBD6 ACOT13 ACOT8 ACSBG1 ACTR8 ADAM15 AGPAT1 AGPAT2 AGPS AGTRAP AK1 AK5 ALDH3A2 ALG3 ALG9 ALS2CL AMDHD2 AMZ2 ANAPC11 ANGEL1 ANGPTL4 ANKRD13D ANKRD29 ANKS3 ANKS6 ANXA11 APH1B APOE ARFRP1 ARHGEF1 ARHGEF37 ARL16 ARL3 ARL4A ARMC8 ARSA ARSD ARV1 ASAH2B ASTN2 ATG10 ATOX1 ATP5F1B ATP5ME ATP5PD ATP6V1F ATR AURKAIP1 B3GAT3 B4GALT7 BCAS4 BCCIP BCOR BLVRA BOLA2 BOLA2B BRI3 BRICD5 BSPRY BUD13 BYSL CACNB3 CAPS CARHSP1 CATSPERH CCDC124 CCDC159 CCDC66 CCDC73 CCDC90B CCDC91 CCS CD151 CD47 CD63 CDADC1 CDKN2D CEBPB CEP131 CEP63 CFAP45 CHCHD1 CHCHD10 CHCHD4 CHKB CHMP2A CHRNE CIAO2B CIB1 CIDEB CISD1 CLEC11A CLIC3 CMC1 CMC4 COA3 COA4 COASY COMMD1 COMMD3 COMMD6 COMMD8 COPRS COPS6 COQ3 COQ4 COQ9 COX14 CP CPLANE2 CPSF1 CRIP1 CRLS1 CRYBG2 CRYZL1 CTIF CXADR DBNL DDIT3 DDT DDTL DDX41 DDX56 DENND2D DGCR6 DHRS4 DHRS4L2 DIS3L2 DMWD DNAI4 DNAJC19 DNLZ DNPEP DPCD DPY30 DRAP1 ECE2 ECM1 EDF1 EEF1AKMT2 EEF2KMT EEIG2 EIF2AK4 EIF2B4 ELL3 ELOB EMC9 EMG1 ENKD1 EPHB6 ERV3-1 ETFB ETFRF1 EVA1B EVA1C F12 FAHD1 FAM174A FAM227B FAM228B FAM229B FAM24B FAM89B FANK1 FASTK FBXO16 FBXO2 FBXO32 FBXW9 FDX2 FIS1 FKBP2 FKBP3 FLOT1 FLYWCH2 FUZ GAB2 GABARAP GADD45GIP1 GDA GFER GGCX GIPR GJA3 GKAP1 GLRX5 GMPR GOLGA7B GPS1 GTF2E2 GTF2H5 H2AJ H4C14 H4C15 HEBP2 HEMK1 HES6 HLA-A HSBP1 ICA1 ICAM3 IFI27 IFI27L1 IFI27L2 IFI35 IFT38 IFT43 IFT88 IGFBP6 IGFLR1 IKBKE IL13RA1 IL17B IMP3 INPP4B IQCC IRF7 IRF9 ISOC1 ITPA JMJD4 JMJD8 KARS1 KAZALD1 KCNRG KCTD17 KCTD3 KRI1 KRTCAP2 KRTDAP LAMTOR2 LAMTOR4 LBX2 LCMT1 LCP1 LENG9 LIN7B LOXL3 LPCAT2 LRP3 LRRC23 LRRC27 LTB4R LTO1 LY96 LYPLAL1 LYRM7 LYSET MAD2L2 MALSU1 MAP3K6 MAPK11 MATN4 MCCC1 MCUR1 MDP1 MED16 MESP1 METTL23 MGST1 MIMS2 MLLT3 MLLT6 MMP15 MORN4 MPND MPV17 MRPL14 MRPL15 MRPL2 MRPL36 MRPL40 MRPL41 MRPL43 MRPL52 MRPL53 MRPL55 MRPL57 MRPS15 MRPS17 MRPS21 MRPS24 MRPS33 MRPS5 MSRB2 MTCH2 MTCP1 MTERF3 MTX1 MUC12 MYO18A N4BP3 NAA38 NAGK NANOS1 NBEAL1 NBPF14 NDRG3 NDUFA2 NDUFA3 NDUFAF2 NDUFAF3 NDUFAF4 NDUFAF5 NDUFS5 NECTIN1 NEIL2 NEK3 NFATC4 NFU1 NIFK NIT2 NMRAL1 NOC2L NOC4L NOL11 NOL7 NOP16 NPAS1 NPC2 NPM2 NR1H3 NUDT16 NUDT16L1 NUDT22 OGG1 OPTN ORMDL2 OXLD1 PACRGL PACSIN3 PAGE2B PALB2 PARD3 PARL PBX4 PCOLCE2 PES1 PET117 PEX11B PFDN6 PGAP6 PGP PGPEP1 PHF11 PHYH PIGM PIGX PIH1D1 PIK3AP1 PIN4 PINX1 PKD1L2 PLA2G10 PLAAT3 PLEKHG6 PMVK PNKP POLB POLD4 POLE4 POLG2 POLR2G POLR2H POLR2I POLR2J POLR3GL POLRMT POMGNT1 POP5 PPAN PPCS PPOX PPP1R16A PPP1R21 PPP1R3F PPP2R3C PRDX5 PRMT5 PSCA PSME2 PSMG3 PTGES PTGR1 PTPMT1 PTRH1 PYCR3 RBAK-RBAKDN RBM41 RBP7 RHCE RIDA RILP RILPL1 RNASE4 RNF166 RNF187 RNF31 ROMO1 RPA3 RPLP2 RPP21 RRP8 RTL8C RTN4IP1 RUFY3 RUSC1 RWDD2B RWDD4 S100P SANBR SCAMP3 SCAP SCX SDHA SDHAF1 SEMA6C SENP3 SEPSECS SERF1A SERF1B SERGEF SETD6 SF3B5 SGSM3 SHARPIN SHKBP1 SIKE1 SIL1 SIPA1 SKA2 SKIC2 SLC25A19 SLC25A26 SLC27A4 SLC35B4 SLC50A1 SLIRP SLX9 SMUG1 SNAPC2 SNTA1 SNX14 SP100 SPA17 SPICE1 SPSB2 SPSB3 STAMBPL1 STAP2 STIMATE STIMATE-MUSTN1 STK16 STX8 SURF1 SYNJ2BP-COX16 TAF10 TBCB TCEA3 TCEAL4 TCEAL8 TDRKH TEX264 THAP4 THOC3 TIMM8A TLCD1 TMA16 TMEM109 TMEM126B TMEM14C TMEM179B TMEM205 TMEM223 TMEM265 TMEM54 TNNI3 TNNI3K TNNT1 TOMM5 TOMM6 TRAPPC1 TRAPPC5 TRIM73 TRMT112 TRNT1 TSEN54 TSLIG1 TSR3 TXNDC17 TYW2 UCHL5 UCK2 UCN UPK1A UQCC3 UQCRQ USP31 USP32 VAMP5 VOPP1 WBP1 WDR74 WHR1 YIF1A YPEL3 ZDHHC12 ZDHHC21 ZDHHC23 ZDHHC24 ZHX3 ZNF226 ZNF354A ZNF480 ZNF544 ZNF554 ZNF620 ZNF768 ZNF774 ZNG1A ZNG1E ZNG1F ZP3 ZSCAN16
Column: 41598_2018_34855_MOESM2_ESM.xlsx-Gene_Profile_8-gene
Caption: together based on similarity to form clusters of significant profiles. Of the 50 profiles, **1**  Table 1

Genes (397): ABCD3 ABHD12 ACAP2 ACOX1 ACYP2 ADIPOR1 AGGF1 AHR AKAP9 ALG11 ANKRD13A AP2B1 ARCN1 ARF6 ARFGAP1 ARHGEF18 ARID3A ARL8A ARL8B ARMCX3 ARPC2 ARPC5 ATF4 ATP10D ATXN1L B3GNT5 BBIP1 BBS4 BCAP29 BCAR1 BCDIN3D BEND7 BICDL1 BICRA BIVM BRD10 BRK1 CAMLG CAND1 CAPN7 CAST CBL CCDC82 CCDC93 CCSAP CD274 CD2AP CDC16 CDC42SE2 CDC50A CDV3 CERS5 CERT1 CGRRF1 CHD9 CHMP7 CHP1 CILK1 CLCN5 CLDN12 CMTR2 CNBD2 CNOT1 CPEB2 CRLF3 CROCC CSGALNACT2 CSNK2A2 CSRP2 CTAGE15 CTAGE4 CTAGE6 CTAGE8 CTAGE9 DAXX DCAF5 DCP1B DCP2 DCPH1 DDHD1 DDX27 DDX60L DENND2C DGCR2 DIDO1 DNAJC13 DNAJC5 DND1 DNTTIP1 DSC2 DSTYK DUSP11 DYNC1H1 DYNC1I2 EDC3 EIF2B5 ELF2 ELF4 EPCAM EPHX1 ERC1 ERCC6 ERP44 FAAH2 FAM120B FAM156B FAM222B FAM47E-STBD1 FAM8A1 FAN1 FBXL12 FBXO42 FGFR1OP2 FMO4 FOXJ2 GAN GCNT1 GGNBP2 GLYR1 GNAI3 GOLGA7 GPATCH2L GPR157 GRSF1 GTF3C4 HERC4 HHEX HIC2 HTATIP2 HTR7 IFIT5 IL10RB IL17RA INPP5K INTS4 INTS8 IPMK ISG20L2 ISY1-RAB43 ITPRIPL1 ITSN1 JAK2 KANSL1 KBTBD2 KCNMB3 KCTD11 KCTD20 KHNYN KIF1B KLHDC10 KLHL2 KLHL26 KLHL28 KLHL42 KRABD4 KRABD5 LAPTM4A LEMD2 LGALS8 LIG4 LIN7C LPXN LRP12 LYSMD4 MAFK MAGI3 MAP2 MAP3K1 MAP3K12 MAP3K9 MAPK7 MAPKAPK2 MBNL1 MCM3AP MEAF6 MED15 MED4 MEF2D MEGF9 METTL2A MFN2 MGAT1 MIGA1 MKRN3 MNAT1 MOAP1 MON2 MSL1 MTX2 MYO9B MYORG NABP1 NCOA2 NDUFS4 NEK9 NEU3 NIP7 NIPAL3 NKIRAS1 NKIRAS2 NR4A2 NRAS NRBF2 NSD1 NSD3 NUP42 NUTM2A NUTM2D NXPE3 OSBPL2 PAFAH1B2 PAIP1 PAIP2 PANK3 PCMT1 PCMTD1 PDHX PDIK1L PDLIM2 PDSS2 PGBD2 PGS1 PHF13 PHLPP2 PHRF1 PHTF2 PI4K2A PIGH PIK3C3 PIP4P1 PIR PLA2G15 PLAGL1 PLPBP PMPCA PNRC1 PPFIA1 PPIP5K2 PPP1CB PPP1R18 PREPL PRKAB2 PRR14L PTS PXDC1 R3HDM1 RAB11FIP5 RAB1A RAB3GAP2 RAB7A RABIF RALGAPA1 RAP2A RAP2C RBM26 RBMS1 RCAN1 RCE1 REEP3 RELA RMDN3 RMND5A RNF139 RNF185 RNF19B RNF38 RPS6KC1 RRAGC RSBN1 RTL5 RUBCN RUSC2 SAMD8 SAP30L SATB2 SCAF1 SCAF11 SCAMP2 SCML2 SEC22A SEC61A1 SECISBP2L SELENOS SENP6 SERINC1 SFMBT1 SFSWAP SFT2D1 SFT2D2 SGPP1 SH3GLB1 SIK3 SLC12A2 SLC35A2 SLC35D1 SLC41A1 SLC67A2 SLTM SMPDL3A SMU1 SNAPC4 SNRK SNX4 SPAST SPTLC2 SRP54 SRSF4 SRSF5 SSH2 SSU72 STAM2 STRN STX6 SUCO SULT1A4 SUSD6 TAB3 TAF11 TATDN1 TAX1BP1 TDRD7 TENT5A TFE3 TICAM1 TLE3 TM9SF2 TMBIM1 TMEM116 TMEM127 TMEM170A TMEM87B TMX4 TNFAIP1 TPT1 TRAK2 TRAPPC10 TRIM24 TRIM41 TRIM52 TRMT10C TRMT1L TSG101 TSPYL2 TTC14 TXLNA UBA5 UBALD1 UBAP1 UBE2D2 UBL3 UBOX5 UBR4 UBTD2 UGT8 UPF3A USF3 USP12 USP30 UTP14C VAMP7 VCF1 VPS26C VPS54 VTA1 WASHC4 WDFY3 WIPF2 WNK1 XIAP YAF2 YJU2B ZC3H15 ZCCHC4 ZDHHC6 ZFYVE16 ZNF174 ZNF211 ZNF213 ZNF251 ZNF316 ZNF343 ZNF37A ZNF398 ZNF512 ZNF518A ZNF574 ZNF579 ZNF615 ZNF621 ZNF623 ZNF655 ZNF708 ZNF740 ZNF75D ZNF765 ZSCAN30 ZSCAN32
Column: 41598_2018_34855_MOESM2_ESM.xlsx-Gene_Profile_13-gene
Caption: together based on similarity to form clusters of significant profiles. Of the 50 profiles, **1**  Table 1

Genes (420): ABCC5 ABCD4 ABHD2 ABITRAM ABR ACAD8 ACO1 ACSL1 ADCY6 AEBP2 AHCYL2 AHDC1 ALAS1 ALG6 ANKRD37 ANKRD46 ANKRD6 APMAP ARFGEF1 ARHGAP23 ARHGAP32 ARHGEF11 ARHGEF2 ARL14EP ARMC7 ASPHD2 ATP2A1 ATP5MF-PTCD1 ATRX ATXN2 ATXN7L1 B3GNT4 B3GNT7 BAIAP2L1 BATF2 BAZ2B BCL9 BCORL1 BIRC6 BPNT2 BRD4 C1GALT1C1 CA2 CACFD1 CALCOCO2 CANT1 CAPRIN1 CASC3 CASKIN2 CCAR2 CCDC120 CCDC122 CCNY CCZ1 CDC42 CDC42BPA CDC42EP4 CDKN1B CDYL CFAP20 CHSY1 CIAPIN1 CIC CIPC CITED2 CLINT1 COA8 COPB2 CORO2B CPNE3 CSTF1 CSTF2T CTNND1 CYP4F11 CYTH3 DAB2IP DAZAP2 DCAF6 DCAF8 DDX3Y DNAJC16 DNAJC3 DNAJC6 DPF2 DSG2 DUSP10 DUSP7 ECHDC3 EHMT1 EIF2A EIF3F EIF3L EIF4H ENPP4 ENTPD4 EP400 EXOC1 EXOC6B EXT2 EXTL2 F11R FAM149A FBXL5 FBXW5 FGFR1 FNBP1 FNBP1L FNDC3B FOXC1 FOXJ3 FUT1 FYCO1 FYN FZR1 G3BP2 GALNT2 GANC GATAD2A GET1 GFPT1 GGA3 GIGYF2 GJB2 GLIS2 GNA12 GNAS GNE GOLGA2 GOLM2 GPALPP1 GPBP1L1 GPC1 GPR180 GRK2 HACL1 HDAC7 HERPUD2 HEYL HIF1AN HMGXB3 HPS4 HSF2 HSPA12A IDH1 IFI44 IFNLR1 IGF1R INPP1 IQSEC2 IRAK2 ITM2B IWS1 JADE3 KAT8 KBTBD7 KCNK1 KCTD1 KCTD21 KDM4B KDM5B KIAA0319L KMT2B KPNA5 KRAS KXD1 LAMB3 LAMC2 LETM1 LHX2 LPAR5 LPCAT3 LPIN3 LRCH1 LRFN4 LRRC42 LRRN2 LRSAM1 LSM14B LY6K LYRM1 LYSMD1 MACF1 MAGEE1 MAN1A1 MANEA MAP2K7 MBD5 MBP MBTPS1 MCOLN3 MESD METTL2B MGAT5 MICALL1 MIER2 MIMS1 MOB3A MORF4L1 MOSPD1 MOSPD2 MPZL1 MR1 MRPL16 MSL3 MSN MSX2 MT-ATP8 MTCL2 MTFMT MTHFR MTM1 MTMR3 MVB12B MYADM MYD88 MYH14 MYO1D MYO6 NAA35 NACC1 NAXD NBPF1 NCOA3 NDFIP1 NDST1 NELFA NF2 NHSL3 NLRP4 NOMO1 NPEPPS NUDCD3 OARD1 OPA3 OSBPL9 PABPC4 PAK6 PARP9 PCBP1 PCGF5 PCNX4 PDE6D PDGFA PDX1 PEAK1 PEX1 PHC2 PHF12 PHF23 PILRB PISD PLEKHG1 PLEKHO1 PLK2 PLLP POFUT4 POLDIP3 POU6F1 PPP4C PRKAG2 PRKAR1A PRKCA PRKCD PRKCI PRMT9 PRPF40A PRUNE1 PTGR3 PTK7 PTPRE PTPRH PTTG1IP PVR PXYLP1 RAB23 RAB6A RAB8B RABGAP1 RALB RARS2 RBM12 REEP1 RER1 RERE RFFL RFTN1 RHOQ RNF13 RNF182 ROR2 RPP14 RPTOR RRBP1 RREB1 RTN4R RUNX3 RXRB SDR39U1 SEC24C SENP2 SERINC5 SETD1A SETD3 SETD9 SGCE SGPL1 SH3BP4 SHROOM1 SHROOM2 SIMC1 SIN3B SIPA1L2 SIRAL2 SLC10A4 SLC25A24 SLC25A32 SLC2A12 SLC35E2B SLC39A1 SLC4A5 SLC9A6 SLCO3A1 SMARCAL1 SNX25 SOCS5 SPEN SPPL2A SPPL3 SRP68 SSR2 STARD3NL STAT2 STAT3 STAT4 STRADA STX16 STYX SWAP70 SYPL1 TAB2 TAF1C TAF5L TBC1D2 TBC1D20 TBCE TCAF1 TCF20 TERF2 TFAP2C TFPI THAP11 TJP1 TM2D1 TMED10 TMEM106B TMEM184B TMEM187 TMEM221 TMEM43 TMEM51 TMOD3 TOE1 TOM1L2 TOR2A TP73 TPCN2 TPM1 TRAM1 TRIM32 TRIM37 TSPAN14 TUT4 TXNDC9 UBE2H UBE2R2 UBE2W UBR5 UBXN2B UNC119B USP35 USP43 USP9X USP9Y VAPB VPS36 VPS37C WASF1 WDR55 WFS1 WIZ WNT6 WTIP WWP1 XPC XPR1 YLPM1 ZBED1 ZBTB46 ZBTB7A ZC3H11A ZC3H3 ZDHHC20 ZFYVE21 ZKSCAN2 ZNF182 ZNF215 ZNF217 ZNF250 ZNF280D ZNF3 ZNF318 ZNF445 ZNF500 ZNF628 ZNF691 ZNF710 ZNF786 ZNF821 ZSCAN21 ZSWIM1
Column: 41598_2018_34855_MOESM2_ESM.xlsx-Gene_Profile_11-gene
Caption: together based on similarity to form clusters of significant profiles. Of the 50 profiles, **1**  Table 1

Genes (316): ABCA5 ABCA7 ABHD16A ACADVL ADAMTS13 ADAT1 ADPRHL1 ADRA2C AGO4 AHI1 ALKBH8 ANKHD1 ANKIB1 ANKRD12 AP4E1 APOOL APPL1 ARPP19 ARSK ASB1 ATG12 ATG4C AURKC BBC3 BCL2L11 BCS1L BDKRB1 BLOC1S3 BLTP1 CALHM6 CALML4 CAMK1 CAMTA1 CASTOR1 CATSPER1 CATSPERG CBFA2T2 CCDC28B CCDC85B CCNB3 CCNH CCNL2 CCPG1 CD68 CD70 CDK19 CDNF CEBPZOS CELF1 CEP290 CEP350 CEP70 CEP85L CEP95 CFLAR CHD6 CLASRP CNGA1 CNIH3 COG3 CPA4 CPNE1 CPT1C CSKMT CTPS2 CUL9 CYP2R1 DDAH1 DDX42 DENND5B DIP2A DKKL1 DNAH14 DNAJC25 DPEP1 DPP8 DTWD1 DUS4L EBAG9 EFEMP2 ELMOD2 EPB41L5 ERO1A ERP29 FAM149B1 FAM184A FAM193B FLCN FOXH1 FOXK2 FOXO3 FPGT-TNNI3K GADD45A GALNT7 GCC2 GJC1 GOLGA6L4 GOLGA8A GOLGA8B GRB10 GREB1L GTF2H2 HBP1 HEATR5A HSPBAP1 HTT IDI2 IER3IP1 IFITM10 IQGAP2 ISCU JRKL KANK1 KATNAL1 KDM7A KIAA1328 KLF13 KLHL24 KLRC2 KRT15 LACC1 LAMB2 LEPR LGMN LMF2 LNX2 LRP5 LRRC28 LRRC58 LVRN MAGEF1 MAP3K2 MBD6 MCF2L2 MDM4 MED8 METTL18 METTL21A METTL5 METTL6 MLH3 MORN3 MPLKIP MRPL22 MRTFB MT-ND4 MTX3 NBAS NBPF19 NCBP2 NF1 NGFR NKTR NLK NMRK1 NOAZFP NPIPB11 NPIPB15 NPIPB3 NPIPB4 NPIPB5 NR3C1 OGA OGFRL1 OMA1 OSBPL7 OTUD1 PAAF1 PALM2AKAP2 PATJ PCNX1 PCSK5 PDLIM5 PHF3 PHKG1 PIGBOS1 PIGL PIGO PLA2G4C PLCXD2 PLPP6 PLXNB2 PNPLA6 POGLUT2 POU2F1 PPP1R27 PPP2R3A PROS1 PRP4K PRRC1 PTAR1 PTCH1 PUS7L PYGO2 PYY RAB3B RAB3IP RAB43 RAD17 RAD50 RAI1 RANBP6 RBM18 RCOR3 RDH13 RELB RFESD RFXAP RGS20 RHBDL3 RNF141 RNF32 RPL22 RPL36AL RPRD1A RRM2B RRP12 RSPH3 S100PBP SAAL1 SACS SCARB2 SCML1 SCRIB SERTAD3 SH3BGR SH3RF2 SKIL SLC26A2 SLC35E1 SLC35F5 SLC44A2 SLC9B1 SMCO4 SMG1 SMIM13 SMIM26 SMIM30 SNX22 SNX24 SPACA6 SPARC SPATA1 SPG7 STAC3 STX17 SUGP2 SUN3 SYNE4 TAF1D TAF5 TANC2 TASOR2 TATDN3 TBC1D8B TBC1D9 TIAM1 TM4SF19 TMED8 TMEM167B TMEM17 TMEM225B TMEM242 TMEM260 TMEM40 TNFRSF10C TRIM45 TRPM4 TSGA10 TTL TTLL13 TULP4 TYW5 UACA UCHL3 UIMC1 UMAD1 UPF2 UPP1 UQCRB USP36 UTP6 VAMP4 VCPKMT VPREB3 VPS13A VPS13C VWDE WFDC3 YJEFN3 ZBED6 ZBTB10 ZBTB24 ZC2HC1A ZC3H6 ZFP62 ZMAT3 ZNF121 ZNF268 ZNF34 ZNF354B ZNF462 ZNF514 ZNF57 ZNF585A ZNF600 ZNF721 ZNF766 ZNF77 ZNF778 ZNF816-ZNF321P ZNF83 ZNG1B ZNRF3 ZSWIM7 ZZZ3
Column: 41598_2018_34855_MOESM2_ESM.xlsx-Gene_Profile_2-gene
Caption: together based on similarity to form clusters of significant profiles. Of the 50 profiles, **1**  Table 1

Genes (464): AAR2 ABL1 ACSL4 ACTR2 ACVR1 ACVR2A ADK AGFG1 AKAP17A AKIRIN1 AKIRIN2 ALG14 ALG2 ALG5 AMBRA1 AMH AMMECR1L ANAPC10 ANGEL2 ANKHD1-EIF4EBP3 ANKLE2 ANKRD11 ANKRD17 APAF1 APC ARGLU1 ARHGAP31 ARID1B ARID2 ARMC5 ARPC4-TTLL3 ASB7 ASCC3 ATF5 ATF7 ATG7 ATL3 ATP1B1 ATP2C1 ATXN7L3 BAG4 BAHD1 BAZ2A BLMH BNIP3 BOC BRPF1 BTN2A2 CAB39 CAP1 CAPS2 CARD8 CASP3 CBX1 CBX4 CCDC142 CCN2 CDC23 CDC40 CDC42SE1 CDK12 CDK13 CENPC CHMP3 CHMP4C CMTM3 CNEP1R1 CNKSR3 CNOT8 COTL1 CRAMP1 CRTC3 CRYBG3 CSNK1A1 CSNK1G3 CTCF CTNNB1 CYP4F3 CYTH1 DBF4B DCAF12 DCTN6 DDX20 DEGS1 DENND1C DENND4C DESI2 DHX15 DHX30 DHX36 DIP2C DIS3 DLL4 DMTF1 DNAJA2 DUSP8 ECPAS EDEM3 EFNB1 EIF2AK2 EIF4ENIF1 ELAC1 ELF1 ELOVL7 ENOX2 EPHB3 ERCC3 ERCC8 EXO5 EXOSC10 FAAP24 FAM114A2 FAM193A FBRS FBXO11 FBXO3 FBXO38 FBXO46 FBXW11 FBXW2 FERMT2 FIZ1 FLNC FOXO3B FOXP4 FRMD8 FRYL FUBP3 FZD1 FZD6 GARRE1 GATA6 GATAD2B GBF1 GGPS1 GMEB2 GMFB GNG10 GOLGA1 GOPC GPAT4 GSR GTF2A1 GTF2E1 GTF2H1 H3-3A HAX1 HCFC1 HECTD1 HLX HNRNPU HOOK3 HPS5 HS6ST1 HSD17B12 HTR1D HUWE1 ICE2 IL10RA IL1R1 INPP5A INTS2 IQCJ-SCHIP1 IRF6 IST1 ITGA5 ITPKC JAGN1 JKAMP KANSL3 KAT7 KATNBL1 KCTD9 KDM3A KDM3B KDM4D KDM5D KDM6B KDSR KIDINS220 KIF21A KLHL20 KMT2D KPNA1 LARS2 LATS2 LIMD1 LIMK2 LIMS1 LIPH LPAR1 LRCH3 LRRC59 LUZP1 LYSMD3 MACO1 MAGEA2B MAP3K3 MAP4K4 MAPK1 MAPKBP1 MARK1 MARVELD2 MAU2 MBOAT7 MDFI MED9 METAP2 MEX3C MFN1 MGRN1 MICU1 MIGA2 MINPP1 MISP MKRN2 MMP14 MORC4 MRPL44 MRTFA MTMR12 MTOR MYH9 MYLIP MYOM2 NBPF12 NCEH1 NCOA4 NDFIP2 NEMP1 NFRKB NIPAL1 NKX3-1 NLRP2 NR1H2 NUMA1 NUMB NUP43 NUP62 OXR1 PARN PDCD10 PDCD6IP PDCD7 PDE8A PEX26 PFKFB3 PHF8 PKD2 PLAGL2 PLOD3 POLR2B POM121 PPARD PPP1R10 PPP1R13B PPP2R1B PPP4R1 PPP6C PPWD1 PRAME PRCC PRRG4 PTGER4 PTHLH PTPN1 PTPN9 PXK QRICH1 RAB14 RAB18 RAB2B RAB35 RAB5C RABGEF1 RALY RANBP9 RAPGEF1 RAPGEF2 RARS1 RBFOX2 RBM10 RBM5 RCOR1 RDX RELCH REPS1 REST RETREG1 RHOBTB2 RIC1 RINT1 RIPK1 RLIM RMDN2 RNF138 RNF20 RNF24 RNF4 RNGTT RP2 RPA2 RPRD1B RPS6KA3 RRN3 RSF1 RTN4 SACK1B SACM1L SDE2 SDHD SEC23B SEC24A SEC24B SERINC3 SETD1B SETD2 SF3A3 SH3BP5 SIK1 SIK2 SIPA1L1 SIRPA SIRPB1 SKI SLC22A5 SLC30A7 SLC33A1 SLC38A9 SLC39A6 SLC45A4 SLC9D1 SMAGP SMG9 SMIM7 SMO SMURF1 SNX10 SNX16 SOCS1 SORBS1 SOX15 SPATA21 SPATS2L SPECC1L SPHK2 SPRED1 SPSB1 SRA1 ST13 STX12 STX18 STYK1 SURF4 SYDE1 SZRD1 TACC2 TADA2B TANC1 TAPT1 TBC1D22B TBC1D23 TENT5B TESK1 TEX10 TFCP2 TFG TIAM2 TIMM44 TIRAP TLCD3A TLK1 TLK2 TLNRD1 TMCC1 TMEM117 TNRC6A TOB1 TOMM70 TOPORS TOR1B TOR4A TP53BP1 TP53BP2 TPR TPST1 TRAF6 TRAPPC8 TRIM33 TRIM4 TRIM59 TRIM68 TRIP12 TSPYL1 TTI1 TTI2 TTLL4 TULP3 TVP23B TWSG1 TYW1 U2SURP UBAP2 UBE2G1 UBE2O UBE2Z UBE3B UBN1 UBTF ULBP2 UQCC1 URGCP USP33 USP42 USP7 VASN VDR VEZT VRK2 VTI1A WAC WASL WDR25 WDR44 WDR45B WHRN WNK4 WWTR1 XPO1 YIPF5 ZBTB39 ZBTB5 ZCCHC14 ZCCHC9 ZDHHC18 ZDHHC5 ZDHHC7 ZFC3H1 ZNF224 ZNF264 ZNF275 ZNF282 ZNF319 ZNF322 ZNF35 ZNF416 ZNF443 ZNF45 ZNF484 ZNF585B ZNF609 ZNF627 ZNF629 ZNF689 ZNF777 ZNF791 ZNF823 ZNFX1 ZRANB2 ZSCAN20 ZSCAN22 ZSCAN25 ZSWIM3 ZYX
Column: 41598_2018_34855_MOESM2_ESM.xlsx-Gene_Profile_21-gene
Caption: together based on similarity to form clusters of significant profiles. Of the 50 profiles, **1**  Table 1

Paper: PMC6240095 (part 4 of 5)
